Source: Rummagene, which extracts columns of genes from supplementary tables. Genes are given as human symbols even where the study used another organism, and not in the table's order.

Genes (53): AGA, AP3B1, ARSA, ARSB, ASAH1, ATP13A2, CLN3, CLN5, CLN6, CLN8, CTNS, CTSA, CTSC, CTSD, CTSF, FUCA1, GAA, GALC, GALNS, GBA1, GLB1, GNE, GNPTAB, GNPTG, GNS, GRN, GUSB, HEXA, HEXB, HGSNAT, HPS1, HPS3, HPS4, HPS5, HPS6, HYAL1, IDUA, LAMP3, LIPA, MAN2B1, MANBA, MFSD8, NAGA, NAGLU, NEU1, OSTM1, PNPLA2, PPT1, PSAP, SGSH, SLC17A5, SMPD1, TPP1
Column: 41525_2023_372_MOESM1_ESM.docx-0-Gene
Caption: A total of 5**1**  Supplementary Table 1

Genes (19): ASAH1, CTSA, CTSC, CTSF, GALNS, GNE, GNPTG, GUSB, HEXA, HGSNAT, HPS3, HPS5, HPS6, HYAL1, MANBA, MFSD8, NAGLU, PNPLA2, SMPD1
Column: 41525_2023_Article_372.nxml--Gene
Caption: A total of 5**1**  The unreported variants identified in Taiwanese individuals and the related disordersHYAL1HPS3MANBAMFSD8GUSBASAH1HGSNATGNEHPS6PNPLA2SMPD1HPS5CTSFCTSCHEXAGNPTGGALNSNAGLUCTSA

Paper: PMC10517920
